Paper: PMC13553520
Source: Rummagene, which extracts columns of genes from supplementary tables. Genes are given as human symbols even where the study used another organism, and not in the table's order.

Column: v1.xml-Table_1-Protein_Name; mmc1.xlsx-SuppTable1-Protein
Genes (5): HMGB1, KEAP1, PARK7, TARDBP, PRDX1
